Paper: PMC8634045
Gene lists read by software from the paper's tables and supplementary files (Rummagene). Names were converted to human gene symbols, whatever the organism studied; row order is not kept.

Column: mmc18.xlsx-Table_S17-Table_S17_TRs_used_for_GWAS_variants_colocalization_analysis_Related_to_Figure_5
Caption: CAUSALdb (Wang et al., 2020) and 102 blood trait/autoimmune disease-related TRs from the literature (**Table S17**)  Table S17. TRs used for GWAS variants colocalization analysis, related to Figure 5
Genes (120): AHR, ARID2, ARID3A, ARID5A, BACH2, BCL11A, BCL11B, BHLHE40, BMI1, BRD2, CBX3, CC2D1A, CDC5L, CEBPA, CHD1, CHD4, CTCF, CTCFL, DDIT3, DNMT1, DNMT3A, DNMT3B, EBF1, EEF1AKMT3, EHF, EOMES, EP300, ETS1, ETS2, ETV6, EZH2, FOS, FOXO1, FOXO3, GADD45A, GATA1, GATA2, GATA3, GATA4, GFI1, GTF2A1, GTF2F1, HES4, HLF, HMX3, HOXA1, HOXA11, HOXA13, HOXA5, HOXA9, HOXB4, HSPA1L, IKZF1, IKZF2, IKZF3, IKZF5, IRF1, IRF4, IRF5, IRF8, JDP2, JUN, JUNB, JUND, KLF1, LHX2, LMO2, LYL1, MAX, MAZ, MSI2, MYB, MYC, NFATC1, NFE2, NFKB1, NFKBIA, NOC2L, NOTCH1, NR5A2, OLIG2, OLIG3, PATZ1, PAX5, PHTF1, PPARA, PRDM1, PRDX5, PSMA6, PTEN, PYGO2, RAB14, RAD21, RBPJ, RCOR1, REL, REST, RFX5, RORC, RUNX1, SALL4, SMAD1, SMAD3, SMARCC2, SMC3, SOX17, SPI1, STAT3, STAT4, STAT5A, STAT5B, SUZ12, TAL1, TCF3, TCF4, TEAD4, YY1, ZMIZ1, ZNF143, ZNF768

Column: mmc2.xlsx-Table_S1-Table_S1_386_TRs_used_in_K562_Related_to_Figure_1; mmc3.xlsx-Table_S2-Table_S2_Activity_of_single-TR_intervening_chromatin_interactions_for_386_TRs_in_K562_Related_to_Figure_1
Caption: RNA-binding protein (RBP), chromatin remodeler, nuclear enzyme, polycomb group (PcG) protein, and other factors (**Table S1**)  Table S1. 386 TRs used in K562, related to Figure 1
Genes (386): ADNP, AFF1, AGO1, AGO2, ARHGAP35, ARID1B, ARID2, ARID3A, ARNT, ASH1L, ATF1, ATF2, ATF3, ATF4, ATF7, ATRX, BACH1, BCL3, BCLAF1, BCOR, BDP1, BHLHE40, BMI1, BRCA1, BRD4, BRD9, BRF1, BRF2, CAVIN1, CBFA2T2, CBFA2T3, CBX1, CBX2, CBX3, CBX5, CBX8, CC2D1A, CCAR2, CCNT2, CDC5L, CDK8, CEBPA, CEBPB, CEBPD, CEBPG, CEBPZ, CHAMP1, CHD1, CHD2, CHD3, CHD4, CHD7, COPS2, CREB1, CREB3, CREB3L1, CREBBP, CREM, CSDE1, CTBP1, CTCF, CTCFL, CUX1, DACH1, DDX20, DEAF1, DIDO1, DNMT1, DPF2, DROSHA, E2F1, E2F4, E2F5, E2F6, E2F7, E2F8, E4F1, EGR1, EHMT2, ELF1, ELF4, ELK1, EMSY, EP300, EP400, ERG, ESRRA, ETS1, ETS2, ETV1, ETV6, EWSR1, EZH2, FIP1L1, FOS, FOSL1, FOXA1, FOXJ2, FOXK2, FOXM1, FUS, GABPA, GABPB1, GATA1, GATA2, GATAD2A, GATAD2B, GMEB1, GTF2A2, GTF2B, GTF2E2, GTF2F1, GTF3C1, GTF3C2, H2AZ1, HCFC1, HDAC1, HDAC2, HDAC3, HDAC6, HDAC8, HDGF, HES1, HEY1, HINFP, HLTF, HMBOX1, HMGN3, HNRNPH1, HNRNPK, HNRNPL, HNRNPLL, HNRNPUL1, HSF1, HSF2, ID3, IKZF1, ILF3, ILK, IRF1, IRF2, IRF9, JUN, JUNB, JUND, KAT2B, KAT8, KDM1A, KDM2B, KDM4B, KDM5B, KDM5C, KHSRP, KLF1, KLF13, KLF16, L3MBTL2, LARP7, LEF1, MAFF, MAFG, MAFK, MAX, MAZ, MBD2, MCM2, MCM3, MCM5, MCM7, MED1, MEF2A, MEF2D, MEIS2, MGA, MIER1, MITF, MLLT1, MNT, MTA1, MTA2, MTA3, MXI1, MYBL2, MYC, MYNN, NBN, NCOA1, NCOA2, NCOA4, NCOA6, NCOR1, NELFE, NEUROD1, NFATC3, NFE2, NFE2L1, NFIC, NFRKB, NFXL1, NFYA, NFYB, NKRF, NONO, NR0B1, NR2C1, NR2C2, NR2F1, NR2F2, NR2F6, NR3C1, NR4A1, NRF1, NSD2, NUFIP1, ORC2, PBX2, PCBP1, PCBP2, PCGF1, PCGF2, PHB2, PHF20, PHF21A, PHF8, PKNOX1, PLAG1, PML, POLR2A, POLR2B, POLR2G, POLR2H, POLR3A, POLR3G, POU5F1, PRAME, PRDM10, PRKCQ, PRPF4, PTBP1, PTTG1, PYGO2, RAD21, RAD51, RB1, RBBP5, RBFOX2, RBM14, RBM15, RBM17, RBM22, RBM25, RBM34, RBM39, RCOR1, RELA, REST, RFX1, RFX5, RLF, RNF2, RUNX1, SAFB, SAFB2, SAP30, SCML2, SETDB1, SFPQ, SIN3A, SIN3B, SIRT1, SIRT6, SIX5, SKIL, SMAD1, SMAD2, SMAD5, SMARCA4, SMARCA5, SMARCB1, SMARCC2, SMARCE1, SMC3, SNIP1, SNRNP70, SON, SOX6, SP1, SP2, SPI1, SREBF1, SRF, SRSF1, SRSF3, SRSF7, SRSF9, STAT1, STAT2, STAT5A, SUMO2, SUPT5H, SUZ12, TAF1, TAF15, TAF7, TAF9B, TAL1, TARDBP, TBL1XR1, TBP, TCF12, TCF7, TCF7L2, TEAD2, TEAD4, TFDP1, THAP1, THRA, THRAP3, TOE1, TRIM24, TRIM25, TRIM28, TRIP13, TSC22D4, U2AF1, U2AF2, UBTF, USF1, USF2, VEZF1, XRCC3, XRCC4, XRCC5, YBX1, YBX3, YY1, ZBED1, ZBTB11, ZBTB2, ZBTB33, ZBTB40, ZBTB5, ZBTB7A, ZBTB8A, ZC3H11A, ZC3H8, ZEB2, ZFP36, ZFP91, ZFX, ZHX1, ZKSCAN1, ZKSCAN8, ZMIZ1, ZMYM3, ZNF143, ZNF146, ZNF148, ZNF175, ZNF184, ZNF197, ZNF24, ZNF263, ZNF274, ZNF280A, ZNF282, ZNF3, ZNF316, ZNF318, ZNF354B, ZNF384, ZNF395, ZNF407, ZNF507, ZNF512, ZNF584, ZNF589, ZNF592, ZNF639, ZNF644, ZNF740, ZNF766, ZNF83, ZNF830, ZSCAN29, ZZZ3

Column: mmc14.xlsx-Table_S13-Table_S13_1_480_human_TRs_and_related_information_of_categories_and_motifs_Related_to_Figure_3
Caption: than one motif, 25.74% (381/1,480) contain two motifs and 42.03% (622/1,480) contain three motifs (**Table S13**)  Table S13. 1,480 human TRs and related information of categories and motifs, related to Figure 3
Genes (1472): A1CF, ABCF2, ACO1, ADARB1, ADNP, AEBP2, AFF4, AFP, AGAP2, AGGF1, AHR, AIRE, AKR1A1, ALX1, ALX3, ALX4, ANXA1, ANXA11, AP1M2, AP3B1, AP5Z1, APEX2, AR, ARFGAP1, ARGFX, ARHGEF12, ARID1A, ARID1B, ARID2, ARID3A, ARID3B, ARID3C, ARID5A, ARID5B, ARNT, ARNT2, ARRB1, ARX, ASAP3, ASCC1, ASCL1, ASCL2, ASH2L, ASPSCR1, ASXL1, ATF1, ATF2, ATF3, ATF4, ATF5, ATF6, ATF6B, ATF7, ATOH1, ATOH7, ATOH8, ATRX, AVEN, BACH1, BACH2, BAHD1, BARHL1, BARHL2, BARX1, BARX2, BATF, BATF3, BAX, BBX, BCL11A, BCL11B, BCL2, BCL3, BCL6, BCL6B, BCLAF1, BCOR, BDP1, BHLHA15, BHLHE22, BHLHE23, BHLHE40, BHLHE41, BMAL1, BMAL2, BMI1, BMPR1A, BOLL, BPTF, BRCA1, BRD1, BRD2, BRD3, BRD4, BRF1, BRF2, BSX, C19orf25, CARM1, CASZ1, CAT, CAVIN1, CBFA2T2, CBFB, CBX1, CBX2, CBX3, CBX4, CBX5, CBX7, CCDC25, CCDC6, CCN5, CCNT2, CD59, CDC5L, CDK2, CDK6, CDK7, CDK8, CDK9, CDX1, CDX2, CDX4, CEBPA, CEBPB, CEBPD, CEBPE, CEBPG, CEBPZ, CELF4, CELF5, CENPB, CERS4, CFL2, CHD1, CHD2, CHD4, CHD7, CHD8, CHURC1, CIC, CIITA, CKMT1B, CLK1, CLOCK, CNOT6, CPEB1, CPSF4, CREB1, CREB3, CREB3L1, CREB3L2, CREB3L4, CREB5, CREBBP, CREBL2, CREM, CRX, CRY1, CSNK2A1, CSNK2B, CSTA, CSTF2, CTBP1, CTBP2, CTCF, CTCFL, CTNNB1, CUX1, CUX2, CXXC1, CXXC4, CYB5R1, CYCS, DAB2, DAXX, DBP, DBX1, DBX2, DDIT3, DDX20, DDX43, DDX5, DEAF1, DEK, DGCR8, DHX36, DIABLO, DIDO1, DIS3, DLX1, DLX2, DLX3, DLX4, DLX5, DLX6, DMBX1, DMC1, DMRT1, DMRT2, DMRT3, DMRTA1, DMRTA2, DMRTC2, DNMT1, DNMT3A, DNMT3B, DPF1, DPF2, DPRX, DRGX, DTL, DUSP22, DUSP26, DUX4, DUXA, E2F1, E2F2, E2F3, E2F4, E2F5, E2F6, E2F7, E2F8, E4F1, EBF1, EBF3, ECSIT, EDN1, EED, EEF1AKMT3, EEF1D, EGLN2, EGR1, EGR2, EGR3, EGR4, EHF, EIF5A2, ELF1, ELF2, ELF3, ELF4, ELF5, ELK1, ELK3, ELK4, ELL, ELL2, EMX1, EMX2, EN1, EN2, ENO1, EOMES, EP300, EPAS1, ERF, ERG, ESR1, ESR2, ESRP1, ESRP2, ESRRA, ESRRB, ESRRG, ESX1, ETFB, ETS1, ETS2, ETV1, ETV2, ETV3, ETV4, ETV5, ETV6, ETV7, EVX1, EVX2, EWSR1, EXO5, EZH1, EZH2, EZR, FAAP24, FANCL, FERD3L, FEV, FEZ1, FEZF1, FEZF2, FGF19, FHL2, FIGLA, FIP1L1, FLI1, FOS, FOSB, FOSL1, FOSL2, FOXA1, FOXA2, FOXA3, FOXB1, FOXB2, FOXC1, FOXC2, FOXD1, FOXD2, FOXD3, FOXE1, FOXF1, FOXF2, FOXG1, FOXH1, FOXI1, FOXI2, FOXJ1, FOXJ2, FOXJ3, FOXK1, FOXK2, FOXL1, FOXL2, FOXM1, FOXN1, FOXN2, FOXN3, FOXO1, FOXO3, FOXO4, FOXO6, FOXP1, FOXP2, FOXP3, FOXP4, FOXQ1, FOXR2, FOXS1, FUBP1, GABPA, GADD45A, GAR1, GATA1, GATA2, GATA3, GATA4, GATA5, GATA6, GATAD1, GATAD2A, GATAD2B, GBX1, GBX2, GCM1, GCM2, GFI1, GFI1B, GIT2, GLI1, GLI2, GLI3, GLI4, GLIS1, GLIS2, GLIS3, GLYCTK, GLYR1, GMEB1, GMEB2, GOT1, GPD1, GRHL1, GRHL2, GRHL3, GRHPR, GSC, GSC2, GSPT2, GSX1, GSX2, GTF2A1, GTF2B, GTF2F1, GTF2H3, GTF2I, GTF3A, GTF3C2, GTPBP1, GTPBP6, GUCY2D, GZF1, H1-10, H2AC21, H2AZ1, H2BC15, H2BC21, HAND1, HAND2, HBP1, HCFC1, HCFC2, HCLS1, HDAC1, HDAC2, HDAC3, HDAC6, HDAC8, HDGF, HDX, HENMT1, HERPUD1, HES1, HES2, HES4, HES5, HES6, HES7, HESX1, HEXIM1, HEY1, HEY2, HEYL, HHAT, HHEX, HIC1, HIC2, HIF1A, HIF3A, HINFP, HIRIP3, HIVEP1, HIVEP2, HIVEP3, HLF, HLTF, HLX, HMBOX1, HMG20B, HMGA1, HMGA2, HMGN3, HMX1, HMX2, HMX3, HNF1A, HNF1B, HNF4A, HNF4G, HNRNPA0, HNRNPA1, HNRNPC, HNRNPH3, HNRNPLL, HOMEZ, HOXA1, HOXA10, HOXA11, HOXA13, HOXA2, HOXA3, HOXA4, HOXA5, HOXA6, HOXA7, HOXA9, HOXB1, HOXB13, HOXB2, HOXB3, HOXB4, HOXB5, HOXB6, HOXB7, HOXB8, HOXB9, HOXC10, HOXC11, HOXC12, HOXC13, HOXC4, HOXC5, HOXC6, HOXC8, HOXC9, HOXD1, HOXD10, HOXD11, HOXD12, HOXD13, HOXD3, HOXD4, HOXD8, HOXD9, HP1BP3, HSF1, HSF2, HSF4, HSF5, HSFY1, HSFY2, HSPA1L, HSPA5, HTATIP2, ICE1, ICE2, ID1, ID2, ID3, ID4, IKZF1, IKZF2, IKZF3, IKZF5, IL24, ILK, ING3, INSM1, IRF1, IRF2, IRF3, IRF4, IRF5, IRF6, IRF7, IRF8, IRF9, IRX2, IRX3, IRX4, IRX5, IRX6, ISL1, ISL2, ISX, ITGB2, IVD, JARID2, JDP2, JMJD1C, JMJD6, JUN, JUNB, JUND, KAT2B, KAT5, KAT7, KCNIP1, KDM1A, KDM2B, KDM4A, KDM4B, KDM4C, KDM5A, KDM5B, KDM5C, KDM5D, KDM6B, KLF1, KLF10, KLF11, KLF12, KLF13, KLF14, KLF15, KLF16, KLF17, KLF2, KLF3, KLF4, KLF5, KLF6, KLF7, KLF8, KLF9, KMT2A, KMT2B, KRABD5, L3MBTL2, LARP1, LARP4, LAS1L, LBX1, LBX2, LCOR, LDB1, LEF1, LHX1, LHX2, LHX3, LHX4, LHX5, LHX6, LHX8, LHX9, LIN28B, LIN54, LMO2, LMX1A, LMX1B, LRRFIP1, LRWD1, LSM6, LUZP1, LUZP2, LYL1, MACROH2A1, MAF, MAFA, MAFB, MAFF, MAFG, MAFK, MAGEA8, MAGED4, MAGEF1, MAGOH, MAML2, MAML3, MAP4K2, MAX, MAZ, MBD2, MBD3, MBD4, MBNL2, MBTPS2, MDM2, MECOM, MECP2, MED1, MED26, MED30, MEF2A, MEF2B, MEF2C, MEF2D, MEIS1, MEIS2, MEIS3, MEOX1, MEOX2, MESP1, MESP2, MEX3C, MGA, MIEF1, MIER1, MITF, MIXL1, MLLT1, MLX, MLXIP, MLXIPL, MNT, MNX1, MORN1, MRPL1, MRPL2, MRPS25, MSC, MSGN1, MSI1, MSI2, MSRB3, MSX1, MSX2, MTA1, MTA2, MTA3, MTF1, MTF2, MTHFD1, MXD1, MXD3, MXD4, MXI1, MYB, MYBL1, MYBL2, MYC, MYCL, MYCN, MYEF2, MYF6, MYLK, MYNN, MYOD1, MYOG, MYPOP, MYRF, MZF1, NAIF1, NANOG, NANOS1, NAP1L1, NBN, NCALD, NCBP2, NCOA1, NCOA2, NCOA3, NCOR1, NCOR2, NELFA, NELFB, NEUROD1, NEUROD2, NEUROG1, NEUROG2, NEUROG3, NF1, NFAT5, NFATC1, NFATC2, NFATC3, NFATC4, NFE2, NFE2L1, NFE2L2, NFE2L3, NFIA, NFIB, NFIC, NFIL3, NFIX, NFKB1, NFKB2, NFKBIA, NFRKB, NFYA, NFYB, NFYC, NHLH1, NHLH2, NIPBL, NKX1-1, NKX1-2, NKX2-1, NKX2-2, NKX2-3, NKX2-4, NKX2-5, NKX2-6, NKX2-8, NKX3-1, NKX3-2, NKX6-1, NKX6-2, NKX6-3, NME1, NME2, NMI, NMRAL1, NNT, NOBOX, NOC2L, NONO, NOTCH1, NOTO, NPAS2, NPAS4, NR0B1, NR1D1, NR1D2, NR1H2, NR1H3, NR1H4, NR1I2, NR1I3, NR2C1, NR2C2, NR2E1, NR2E3, NR2F1, NR2F2, NR2F6, NR3C1, NR3C2, NR4A1, NR4A2, NR4A3, NR5A1, NR5A2, NR6A1, NRF1, NRIP1, NRL, NSD2, NUCB1, NUP107, NUP133, NXPH3, OCA2, ODC1, OLIG1, OLIG2, OLIG3, ONECUT1, ONECUT2, ONECUT3, OSR1, OSR2, OTP, OTUD4, OTX1, OTX2, OVOL1, OVOL2, P4HB, PALB2, PATZ1, PAX1, PAX2, PAX3, PAX4, PAX5, PAX6, PAX7, PAX8, PAX9, PAXIP1, PBX1, PBX2, PBX3, PBX4, PCGF2, PCK2, PDCD11, PDE6H, PDLIM5, PDS5A, PDX1, PGAM2, PGR, PHF1, PHF8, PHLDA2, PHOX2A, PHOX2B, PHTF1, PIAS1, PICK1, PIK3C3, PIR, PITX1, PITX2, PITX3, PKM, PKNOX1, PKNOX2, PLAG1, PLAGL1, PLG, PML, POLE3, POLI, POU1F1, POU2F1, POU2F2, POU2F3, POU3F1, POU3F2, POU3F3, POU3F4, POU4F1, POU4F2, POU4F3, POU5F1, POU5F1B, POU6F1, POU6F2, PPARA, PPARD, PPARG, PPARGC1A, PPP1R10, PPP2R3B, PQBP1, PRDM1, PRDM14, PRDM16, PRDM4, PRDM6, PRDX5, PRKDC, PRNP, PROP1, PROX1, PRRX1, PRRX2, PSMA6, PSMC2, PTCD1, PTEN, PTF1A, PTTG1, PURA, PURG, PYGO2, QRSL1, R3HDM2, RAB14, RAB18, RAB2A, RAB40B, RAB7A, RAC3, RAD21, RAD51, RAN, RARA, RARB, RARG, RAX, RAX2, RB1, RBAK, RBBP5, RBBP9, RBFOX2, RBFOX3, RBM22, RBM3, RBM8A, RBMS1, RBP2, RBPJ, RCOR1, REL, RELA, RELB, REST, RFC2, RFC3, RFX1, RFX2, RFX3, RFX4, RFX5, RFX6, RFX7, RFX8, RFXANK, RHOXF1, RHOXF2, RIOK2, RLF, RNASEH2C, RNF114, RNF2, RO60, RORA, RORB, RORC, RPL6, RPP25, RPS10, RPS4X, RPS6KA5, RREB1, RTL8A, RUFY3, RUNX1, RUNX1T1, RUNX2, RUNX3, RUVBL1, RXRA, RXRB, RXRG, RYBP, SALL4, SAP30, SATB1, SCMH1, SCRT1, SCRT2, SCX, SEMA4A, SETDB1, SF1, SF3B1, SFMBT1, SFPQ, SFT2D1, SHOX, SHOX2, SIN3A, SIN3B, SIRT6, SIX1, SIX2, SIX3, SIX4, SIX5, SIX6, SKOR1, SKOR2, SLC18A1, SLC20A1, SMAD1, SMAD2, SMAD3, SMAD4, SMAD5, SMAP2, SMARCA1, SMARCA4, SMARCA5, SMARCB1, SMARCC1, SMARCC2, SMC1A, SMC3, SMC4, SMPX, SMUG1, SNAI1, SNAI2, SNAI3, SNAPC1, SNAPC4, SNAPC5, SND1, SNRNP70, SNRPB2, SOAT1, SOCS4, SOHLH2, SOX1, SOX10, SOX11, SOX12, SOX13, SOX14, SOX15, SOX17, SOX18, SOX2, SOX21, SOX3, SOX30, SOX4, SOX5, SOX6, SOX7, SOX8, SOX9, SP1, SP100, SP2, SP3, SP4, SP5, SP8, SP9, SPAG7, SPDEF, SPI1, SPIB, SPIC, SPR, SPZ1, SRBD1, SREBF1, SREBF2, SRF, SRP9, SRY, SSBP3, SSRP1, SSX2, STAG1, STAT1, STAT2, STAT3, STAT4, STAT5A, STAT5B, STAT6, STAU2, SUCLG1, SUPT20H, SUZ12, TAF1, TAF1A, TAF2, TAF3, TAF7, TAGLN2, TAL1, TARDBP, TBL1X, TBL1XR1, TBP, TBPL1, TBPL2, TBR1, TBX1, TBX10, TBX15, TBX18, TBX19, TBX2, TBX20, TBX21, TBX3, TBX4, TBX5, TBX6, TBXT, TCEAL2, TCEAL6, TCF12, TCF15, TCF21, TCF23, TCF25, TCF3, TCF4, TCF7, TCF7L1, TCF7L2, TCFL5, TEAD1, TEAD2, TEAD3, TEAD4, TEF, TERF1, TERF2, TET1, TFAM, TFAP2A, TFAP2B, TFAP2C, TFAP2D, TFAP2E, TFAP4, TFCP2, TFCP2L1, TFDP1, TFDP2, TFE3, TFEB, TFEC, TGIF1, TGIF2, TGIF2LX, TGIF2LY, THAP1, THAP11, THAP12, THAP5, THRA, THRB, TIA1, TIMM44, TIMM8A, TLE3, TLX1, TLX2, TLX3, TNR, TOB2, TOP1, TOPORS, TOX4, TP53, TP63, TP73, TPI1, TPPP, TRAF4, TRIM21, TRIM22, TRIM24, TRIM28, TRIM69, TRIP10, TRMO, TRMT1, TRRAP, TSC22D4, TSHZ1, TSN, TSNAX, TTF1, TULP1, TWIST1, TWIST2, U2AF1, UBE2K, UBE2O, UBE2V1, UBN1, UBP1, UBTF, UGP2, UNCX, UQCRB, USF1, USF2, USP39, USP7, UTP18, UVRAG, VAMP3, VAX1, VAX2, VBP1, VDR, VENTX, VEZF1, VPS4B, VSX1, VSX2, VTN, WDR83, WIZ, WRNIP1, WT1, XBP1, XG, XPA, XRCC1, YAP1, YBX1, YBX3, YEATS4, YWHAE, YWHAZ, YY1, YY2, ZBED1, ZBED4, ZBTB1, ZBTB11, ZBTB12, ZBTB14, ZBTB16, ZBTB17, ZBTB18, ZBTB2, ZBTB20, ZBTB22, ZBTB24, ZBTB25, ZBTB26, ZBTB3, ZBTB32, ZBTB33, ZBTB35, ZBTB37, ZBTB39, ZBTB4, ZBTB42, ZBTB43, ZBTB44, ZBTB45, ZBTB46, ZBTB48, ZBTB49, ZBTB6, ZBTB7A, ZBTB7B, ZBTB7C, ZC3H11A, ZC3H7A, ZC3H8, ZCCHC14, ZCCHC17, ZDHHC15, ZEB1, ZEB2, ZFAT, ZFHX2, ZFHX3, ZFP1, ZFP14, ZFP28, ZFP3, ZFP30, ZFP36, ZFP41, ZFP42, ZFP64, ZFP82, ZFX, ZFY, ZHX2, ZHX3, ZIC1, ZIC2, ZIC3, ZIC4, ZIC5, ZIM3, ZKSCAN1, ZKSCAN3, ZKSCAN7, ZKSCAN8, ZMAT4, ZMIZ1, ZMYND11, ZNF12, ZNF121, ZNF124, ZNF134, ZNF135, ZNF136, ZNF140, ZNF143, ZNF146, ZNF148, ZNF160, ZNF165, ZNF174, ZNF175, ZNF177, ZNF18, ZNF184, ZNF197, ZNF200, ZNF202, ZNF205, ZNF207, ZNF214, ZNF217, ZNF219, ZNF22, ZNF23, ZNF232, ZNF236, ZNF24, ZNF250, ZNF257, ZNF26, ZNF260, ZNF263, ZNF264, ZNF266, ZNF274, ZNF276, ZNF280A, ZNF280D, ZNF281, ZNF282, ZNF296, ZNF3, ZNF30, ZNF304, ZNF317, ZNF318, ZNF32, ZNF320, ZNF322, ZNF324, ZNF326, ZNF329, ZNF331, ZNF333, ZNF335, ZNF33A, ZNF34, ZNF341, ZNF343, ZNF345, ZNF35, ZNF350, ZNF354A, ZNF354C, ZNF37A, ZNF382, ZNF384, ZNF385A, ZNF385D, ZNF394, ZNF396, ZNF407, ZNF41, ZNF410, ZNF415, ZNF418, ZNF419, ZNF423, ZNF436, ZNF444, ZNF449, ZNF454, ZNF460, ZNF467, ZNF490, ZNF501, ZNF502, ZNF503, ZNF510, ZNF513, ZNF524, ZNF528, ZNF547, ZNF549, ZNF554, ZNF563, ZNF574, ZNF580, ZNF581, ZNF582, ZNF584, ZNF586, ZNF589, ZNF592, ZNF596, ZNF597, ZNF618, ZNF628, ZNF639, ZNF644, ZNF652, ZNF655, ZNF660, ZNF667, ZNF669, ZNF671, ZNF680, ZNF682, ZNF683, ZNF684, ZNF691, ZNF695, ZNF704, ZNF706, ZNF708, ZNF71, ZNF711, ZNF713, ZNF740, ZNF750, ZNF75A, ZNF75D, ZNF76, ZNF766, ZNF768, ZNF770, ZNF771, ZNF774, ZNF777, ZNF778, ZNF784, ZNF787, ZNF8, ZNF816, ZNF821, ZNF83, ZNF830, ZNF85, ZNF92, ZSCAN1, ZSCAN10, ZSCAN16, ZSCAN22, ZSCAN23, ZSCAN26, ZSCAN29, ZSCAN31, ZSCAN4, ZSCAN5A, ZSCAN9, ZSWIM1, ZZZ3
